Paper: PMC10542647
Gene lists read by software from the paper's tables and supplementary files (Rummagene). Names were converted to human gene symbols, whatever the organism studied; row order is not kept.

Column: CPR-56-e13527-s001.docx-0-Antigens
Caption: The process of bioinformatics analysis in the research is depicted in Supplementary Figure **S1**  Data S1. Supporting Information  Click here for additional data file
Genes (6): COX17 CREB1 NDUFS3 PCK1 ZNF207 ZNF24
